Paper: PMC12016931
Source: Rummagene, which extracts columns of genes from supplementary tables. Genes are given as human symbols even where the study used another organism, and not in the table's order.

Column: jciinsight-10-187199-s256.pdf-18-Target
Genes (5): SPAG9, ACTB, MAPK8IP3, DRD1, DRD2
